Paper: PMC9384989
Gene lists read by software from the paper's tables and supplementary files (Rummagene). Names were converted to human gene symbols, whatever the organism studied; row order is not kept.

Column: pone.0270012.s008.xlsx-S2_Table-Unnamed_2
Caption: < 0.05, among which 42 were up- and 55 were down-regulated (S2 Fig and **S2 Table**)  Differentially expressed genes between L6H1 and L6L1 groups in experiment 1.(XLSX)  Click here for additional data file
Genes (46): RALY, TMEM168, ITGA2, MIEN1, MAF1, TLE3, STRN3, PPP1CA, AASS, OLFML2A, HELB, AIFM3, RICTOR, SHKBP1, MTERF2, KIF14, U2AF2, LNPEP, STIP1, ZDHHC16, CASC3, SETX, FMR1, SUSD2, RPS6KB2, MAST4, SF3B4, SLCO2B1, DMXL1, RPS6KL1, TRIP11, GET3, RPL18A, MAP3K5, CEMIP, FLAD1, SMCHD1, SLC2A5, ABHD17A, TTC3, APAF1, TRIM35, DVL3, SUCO, PLEKHS1, ESYT1

Column: pone.0270012.s009.xlsx-S3_Table-Unnamed_2
Caption: 1,034 DEGs (p-adj< 0.05) with 794 up- and 240 down-regulated genes (S3 Fig and **S3 Table**)  Differentially expressed genes between LNL1 and LNH1 groups in experiment 1.(XLSX)  Click here for additional data file
Genes (436): ZNFX1, RAMP1, ATF3, SH3RF1, NECTIN1, KCNE2, CAPN9, FGFR4, HEPH, OXR1, PHLPP1, RHPN1, UST, WDR72, FLT3, PRDM16, RBM47, GRTP1, PTCH2, MSN, PLA2G12B, KLF10, PTPRR, HIVEP1, RNF2, PICK1, TMBIM1, MAP7D2, CYP7B1, SLC16A5, HOMER2, MCTP2, AIF1L, CSRNP1, SIDT1, CCDC85C, CHST9, RAPGEFL1, RIN3, RAB3A, TNS4, CRKL, BCL2L14, TCEA3, FAM81A, ARHGAP35, PIEZO2, FHIP1A, PTS, CLSTN3, RAPGEF3, SHROOM3, IRF2BPL, TCERG1L, RSPRY1, TOM1L1, CHKA, IL22RA1, PRKCZ, NEURL1B, F2RL3, AGPAT2, AP5M1, POLE, PPP1R3B, EPN3, EHHADH, SLC44A3, SLC39A14, TMEM252, GPD2, SEC31B, NDRG1, SLC22A23, SORT1, PTPN13, PLCD1, FAT1, RASSF7, PCDH1, OTOP2, PDP2, TSPAN5, HDGFL3, EGLN3, H6PD, B3GNT7, ARHGAP24, DSP, AQP5, CDK14, NHSL3, PPM1F, DNMBP, TMEM184A, MAPK13, ALPK1, KALRN, SNX33, PLEKHN1, GRIP2, TFCP2L1, STOM, CASZ1, RAB17, MAGI1, JAKMIP1, GPRC5C, CAMK1D, SPIRE2, SLC15A4, FER1L6, CDCP1, GLCE, IGF2BP2, TIAM1, AOC1, BTBD6, ENTPD5, SPDEF, TOR1AIP2, COXFA4L3, TBC1D2, FNIP2, KCNK5, LURAP1L, SLC26A1, ETV3, NMNAT3, CNKSR1, CLIC5, MYO1E, TMEM51, JPH3, FOXRED2, WDR31, FAM8A1, TRANK1, ABLIM2, SACK1H, FBN2, CHSY1, PLEKHA7, PKD2L2, NHERF4, LRRC75A, EPS8L3, MAPK1IP1L, GPA33, DPEP1, TMEM98, PCDH7, HNF1B, ARHGEF16, USH1C, TAX1BP3, ST14, TMEM64, SRCIN1, GJC3, CORO1B, PDE9A, B3GALT5, SERTAD4, SCN3B, UROS, BANK1, RAP2B, ZBED1, NR2F6, SGSH, ABCB9, UGT1A1, GOLPH3L, MB21D2, NECAB2, KAZN, SLC52A3, GDPD2, GALNT12, NUAK1, NEDD9, NHSL1, ANKS4B, NKIRAS1, C6orf132, SCAMP4, TRAF1, SACK1G, LIMA1, LAMB3, SLC25A17, CTNND1, TMEM171, NOL4L, PPFIBP2, CORO2A, AKR7L, SYT7, TMCC3, ATP10A, SMOC2, FOXA1, PRKCB, SHROOM2, TP53BP2, PRPSAP1, PACSIN1, DLG3, EPX, BACH1, MAN1A1, TMPRSS7, MAP3K13, RAD51C, LINGO1, NTMT2, SLC4A4, SLC5A9, CHGB, IDH1, SLC49A4, ATP10B, MFNG, KCNE3, PLD1, USP35, ACHE, SFMBT1, TTC39A, PAWR, TMEM198, SLC35G1, CNNM4, MFSD6, SGPP2, PCYOX1, FAM110C, HEPACAM2, MAP3K21, NIF3L1, KL, SLC30A10, PGPEP1, CSMD2, FRMD3, SPRED2, SH3YL1, BCAR1, SDCBP2, SEMA4G, CDKL2, RAB37, NT5M, CERS2, SEMA5B, TTC31, SOD3, NUAK2, RBM41, CAPN13, VPS37B, RFLNB, PAPSS2, MLLT3, INSR, TNFRSF6B, ADGRD2, MARVELD2, BAIAP2L2, ST3GAL4, ATP13A3, FA2H, GGH, CDHR2, SNX7, WIPF3, B3GNT3, TOB1, TJP3, RASEF, SLC45A3, LGMN, PLXNB2, ZFYVE9, IRF6, RNF121, CLCA1, RETREG1, PLPP2, ILDR1, SLC37A1, ENPP3, SERPINF2, SYNJ2, KCNJ16, RASGEF1A, SH2D4A, LRRC1, BTBD3, ACER3, RHBDF2, DEGS2, PTPRF, ABCB6, GPR65, IPMK, OSGIN2, KCNJ15, SKA2, ZBTB8A, LAMA3, NOXA1, MYRF, SLC2A9, DNM2, HTR4, PAM, C1orf115, MOGAT2, SOWAHA, C1orf210, LMO7, SNU13, GALNS, CEP57L1, CPD, MARK2, KLF5, TMPRSS2, KRTCAP3, TRIM36, SH2D1A, PCSK5, DDX11, GBA2, ZC3H12C, SLC6A18, MINDY3, UPP1, BCAS1, TMEM82, SLC25A37, MYO1D, THAP4, MYO7B, INPP5F, GDA, EPS8, SH3D19, TTC39B, CDS1, RXRA, TXNDC16, PRAG1, ZNF366, KDF1, PLSCR1, UACA, PTGFRN, GOLM1, SLCO3A1, TRIB1, PLA2G4F, GAR1, CLRN3, FNBP1, RAB3B, ADCY6, TRPM5, STYK1, SHLD1, CAPN8, AFF1, SPATS2, SEC14L5, POF1B, FRMD4B, PCYT1A, LUZP1, TMC5, TENT5B, ARHGEF11, BICD2, MSI1, ADAMTS18, CA4, LGR4, FLRT3, JHY, EXOC3L4, COBL, AFDN, LAMTOR1, CEP85L, SLC44A2, SACK1F, CYSLTR2, ANKRD9, SESN2, ARHGAP6, FAM185A, GPRC5B, ZZEF1, USP12, ENPP6, SLC24A4, AK2, ASAP3, TMEM255A, MOB3C, DENND3, NIBAN2, NIPA1, UNC119, DISC1, TC2N, XPNPEP2, SOS2, CHGA, CUBN, ABCA3, KIF21A, MOV10L1, DAPK2, ATP8A1, RILP, RHOV, IGSF5, TBX21, C11orf52, HHLA2, ORMDL1, UGCG, GPT2, PLCH1
